Paper: PMC7778547
Gene lists read by software from the paper's tables and supplementary files (Rummagene). Names were converted to human gene symbols, whatever the organism studied; row order is not kept.

Column: jcav12p0874.nxml--Gene
Caption: Among the 56 hypermethylated and downregulated genes, there were seven TSGs (Table **2**)  Seven downregulated hypermethylated tumor suppressor genes in NPCSCUBE2HOPXIRF8PRKCBIKZF1MAP4K1SHISA3
Genes (7): HOPX, IKZF1, IRF8, MAP4K1, PRKCB, SCUBE2, SHISA3

Column: jcav12p0874s2.xlsx-Table_S2-Gene
Caption: Supplementary table S1-S6  Click here for additional data file
Genes (1235): ABAT, ABCA12, ABCA13, ABCA3, ABCA6, ABCC4, ABHD6, ABI3BP, ABLIM1, ABTB2, ADA, ADAM23, ADAMDEC1, ADAMTS2, ADCY10, ADGB, ADGRA3, ADGRF1, ADGRF4, ADGRG7, ADH1C, ADH6, ADH7, ADIRF, AFF3, AGBL2, AGR2, AGR3, AGRN, AHNAK2, AICDA, AIM2, AJUBA, AKAP14, AKR1C1, AKR1C2, AKR1C3, AKT3, ALDH1A1, ALDH1A3, ALDH1L1, ALDH3A1, ALDH3B2, ALOX12B, ALOX15, ANG, ANGPT2, ANKLE2, ANKRD22, ANKRD33B, ANKRD35, ANKRD45, ANLN, ANXA1, ANXA11, ANXA3, AP3B2, APBB1IP, AQP3, AQP5, ARHGEF19, ARL14, ARMC2, ARMC3, ARNT2, ART4, ASB2, ASB9, ASCL2, ASNS, ASPM, ASPN, ASS1, ASXL3, ATAD2, ATF5, ATIC, ATP10B, ATP12A, ATP2A3, ATP2C2, ATP6V0A4, ATP6V1G2, AURKA, AXL, B4GALNT4, B4GALT6, B9D1, BACE2, BACH2, BANK1, BASP1, BBOF1, BCAS1, BCHE, BCL2, BCL2A1, BEX3, BEX4, BIRC5, BLK, BMAL2, BMP2, BPIFB1, BRCA1, BRIP1, BTC, BTG3, BTK, BUB1, BUB1B, C11orf16, C19orf33, C1QB, C1QL2, C1orf115, C1orf116, C1orf87, C3, C6orf118, C6orf141, C7, C7orf57, CA12, CABYR, CACNA2D1, CALD1, CALML4, CALN1, CAMSAP2, CAPN5, CAPS, CAPS2, CAPSL, CARD11, CAV1, CBFA2T3, CBLC, CC2D2A, CCDC17, CCDC181, CCDC69, CCDC78, CCDC80, CCDC81, CCDC89, CCL2, CCL20, CCL21, CCL4, CCL5, CCL8, CCN2, CCNA2, CCNB1, CCNB2, CCND1, CCND2, CCNE2, CCNJL, CCR1, CCR8, CCT6A, CD109, CD163, CD177, CD180, CD19, CD1C, CD1D, CD200, CD22, CD274, CD276, CD37, CD52, CD55, CD5L, CD72, CD79A, CD79B, CDC25A, CDC45, CDC6, CDCA5, CDCP1, CDHR3, CDK1, CDK18, CDK4, CDKN1A, CDS1, CEACAM5, CEACAM6, CEACAM7, CELSR2, CENPE, CENPF, CENPH, CENPN, CENPU, CEP135, CEP152, CEP55, CES1, CES4A, CETN2, CETP, CFAP107, CFAP184, CFAP251, CFAP263, CFAP276, CFAP43, CFAP45, CFAP70, CFAP95, CFAP96, CFB, CH25H, CHI3L1, CHL1, CHML, CHN1, CHP2, CHRNA6, CHST3, CHST6, CHST9, CIB1, CIMAP1C, CIMIP1, CIMIP2B, CKAP2, CKAP4, CKB, CKS1B, CKS2, CLCA2, CLCA4, CLDN1, CLDN10, CLDN3, CLDN7, CLDN8, CLEC4C, CLEC5A, CLEC7A, CLIC3, CLIC6, CLMN, CLSTN2, CLU, CLXN, CMPK2, CNOT12, CNR2, CNTNAP2, COBL, COCH, COL11A1, COL12A1, COL17A1, COL1A1, COL1A2, COL22A1, COL27A1, COL3A1, COL4A1, COL4A2, COL4A5, COL5A1, COL5A2, COL6A3, COL7A1, COL8A1, CORO1A, COX7A1, CP, CPS1, CR1, CR1L, CR2, CRACDL, CRCT1, CRIP1, CRNN, CRYM, CSE1L, CSK, CST11, CST6, CTLA4, CTPS1, CTTN, CWH43, CXADR, CXCL1, CXCL10, CXCL11, CXCL14, CXCL17, CXCL2, CXCL3, CXCL6, CXCL8, CXCL9, CXCR5, CYFIP2, CYP24A1, CYP2E1, CYP2F1, CYP2U1, CYP4B1, DAPL1, DBF4, DCPH1, DDAH2, DDR1, DDX60, DEFB1, DEPDC1, DEPDC1B, DEPP1, DGAT2, DGKG, DHCR24, DHRS2, DHRS9, DIO1, DIRAS3, DLGAP5, DMD, DMXL2, DNA2, DNAAF1, DNAAF11, DNAH12, DNAH5, DNAH7, DNAH9, DNAI2, DNAI3, DNAI4, DNAI7, DNALI1, DNASE1L3, DNER, DNM1L, DOCK4, DPEP2, DPY19L1, DRAM1, DRC10, DRC12, DRC3, DRC9, DSC3, DSCAM, DSCC1, DSG2, DSG3, DSP, DST, DTHD1, DTL, DTX1, DUOX1, DUOX2, DUSP1, DYDC1, DYDC2, DYNC2H1, DYNLRB2, DYNLT5, E2F3, E2F5, EBF1, ECRG4, ECT2, EDARADD, EDN2, EFCAB6, EFHC1, EFHC2, EFNB1, EFS, EGFL6, EIF2AK2, EIF5A2, ELF3, ELF5, ELK3, ELL3, ELOVL3, EML6, EMP2, ENAH, ENKUR, ENPP4, EPAS1, EPB41L3, EPCAM, EPHA2, EPHB2, EPHB4, EPN3, EPPK1, EPS8L1, EPS8L2, ERC2, ERO1B, ESPN, ESRP1, ESRP2, ESRRB, ETV7, EVPLL, EXO1, EXPH5, EZH2, F2RL2, F3, FAM3D, FAM81B, FANCI, FAT1, FAT2, FBN1, FBXO15, FBXO27, FBXO39, FBXO5, FCGR3B, FCMR, FCRL1, FCRL2, FCRL3, FCRL4, FCRLA, FEN1, FERMT1, FGD6, FGF1, FGFBP1, FGFR3, FHL2, FHOD3, FJX1, FKBP1B, FMNL2, FN1, FNBP1L, FNDC3B, FOLR2, FOS, FOSL2, FOXI1, FOXJ1, FOXL2, FOXM1, FPR3, FRAS1, FRMD4A, FSCN1, FSTL4, FUT1, FUT2, FUT3, FZD6, FZD7, GABRP, GAD1, GADD45A, GALNT11, GALNT12, GALNT3, GAPT, GARIN1B, GARIN5A, GATA6, GBP5, GCNT3, GDF15, GFI1B, GGCT, GHR, GINS1, GINS2, GJA1, GJB3, GJB5, GLCE, GMDS, GMNN, GNA15, GNAL, GNE, GNGT1, GNLY, GPC1, GPD1L, GPM6A, GPR18, GPR37, GPR87, GPRC5A, GRAMD1C, GRB10, GREM1, GRHL2, GSTA3, GTF2IRD1, GUCY2C, GULP1, GZMB, GZMH, H2AJ, H2BC21, HAPLN1, HAUS6, HCAR2, HCAR3, HDGFL3, HELLS, HES2, HHEX, HMGA2, HMMR, HOATZ, HOMER3, HOPX, HOXA10, HOXA3, HOXA9, HOXB13, HOXC13, HOXC6, HOXC8, HOXC9, HPRT1, HS3ST4, HS6ST1, HSD17B2, HSF5, HSPA4L, HSPB8, HTR3A, IBSP, ICAM1, ICAM5, ID1, IDH1, IDO1, IFI27, IFI44, IFI44L, IFI6, IFIH1, IFIT1, IFIT2, IFIT3, IFNG, IFT54, IGF2BP3, IGFBP2, IGSF3, IGSF6, IGSF9, IKZF1, IL11, IL13RA2, IL16, IL1A, IL1RN, IL23A, IL33, INHBA, INPP1, INSM1, INTS13, INTS7, IQUB, IRAG2, IRF6, IRF8, IRX2, IRX5, ITGAM, ITGAV, ITGB6, ITIH3, ITLN2, IZUMO1, JAG2, JCHAIN, JUP, KBTBD8, KCNB2, KCNMA1, KCNRG, KCNS3, KCTD1, KCTD3, KHDRBS2, KIAA0319, KIAA1549L, KIF11, KIF13A, KIF14, KIF15, KIF18A, KIF18B, KIF20A, KIF23, KIF2C, KIF4A, KIT, KITLG, KLF2, KLF5, KLF8, KLHL14, KLHL5, KLHL6, KLK10, KLK11, KLRB1, KLRG2, KNTC1, KREMEN1, KREMEN2, KRT13, KRT14, KRT15, KRT17, KRT23, KRT24, KRT32, KRT33A, KRT4, KRT5, KRT6A, KRTCAP3, L3MBTL4, LAD1, LAMA1, LAMA3, LAMB1, LAMB3, LAMC1, LAMC2, LAMP3, LAT2, LCN2, LDLRAD3, LEMD1, LGALS1, LGALS3, LGR4, LGR5, LHX2, LIMD2, LMNB2, LMO1, LMO2, LMO7, LPAR3, LPAR5, LPL, LRAT, LRP12, LRP4, LRRC10B, LRRC23, LRRC34, LRRC46, LRRC71, LRTOMT, LTF, LUM, LXN, LY6D, LY6E, LYLDT1, LZTS1, MAD2L1, MAGOHB, MAJIN, MAL, MALL, MANEA, MANSC1, MAOA, MAOB, MAP1A, MAP4K1, MAP6, MAP7D2, MAPKBP1, MARCHF10, MARCO, MARK1, MARVELD3, MB, MCM2, MCM6, MCM7, MDH1B, MDK, MEF2C, MEGF10, MEIG1, MEIS1, MEIS2, MELK, MEST, MGLL, MICAL2, MINPP1, MLF1, MLPH, MMD, MMP1, MMP11, MMP12, MMP3, MNS1, MOK, MORN5, MPHOSPH9, MPP3, MS4A1, MSH2, MSH6, MSLN, MSMB, MT1E, MTCL1, MTERF3, MTHFD2, MUC1, MUC13, MUC15, MUC16, MUC19, MUC20, MUC4, MUC5B, MYBL1, MYBPC1, MYO10, MYO1D, MYO3B, NAPSA, NAV2, NBEA, NCAPG, NCF1, NCR3, NDC80, NDE1, NDRG2, NEBL, NECTIN1, NECTIN4, NEDD1, NEK10, NEK11, NEK2, NEMP1, NEURL3, NFATC1, NFE2L3, NFIA, NHS, NHSL1, NIBAN3, NKAIN1, NKG7, NLRP7, NME1, NME5, NMNAT3, NOL8, NPL, NPNT, NQO1, NREP, NRTN, NRXN1, NSUN7, NTRK2, NUAK1, NUCB2, NUP107, NUP205, NUP62, NUSAP1, OAS3, OASL, ODAD4, OIP5, OLFM1, OLR1, ORC6, OSBPL10, OSBPL6, OSCP1, OXTR, P2RX5, P4HTM, PACRG, PAICS, PALMD, PAPSS2, PARD3B, PARPBP, PAX5, PBK, PCDH19, PCDH9, PCLAF, PCNA, PCOLCE2, PCP4L1, PCSK5, PCSK6, PDCD1, PDGFRL, PDK4, PDZD2, PDZK1IP1, PFDN4, PGAP1, PGCKA1, PGLYRP4, PHF14, PHLDA2, PHLDA3, PHYHD1, PI3, PIERCE1, PIGR, PIH1D2, PIKFYVE, PIMREG, PINLYP, PIP, PIR, PKDCC, PKP1, PKP3, PLA2G3, PLA2G4C, PLA2G7, PLAAT2, PLAC1, PLAC8, PLAU, PLBD1, PLCG2, PLCXD3, PLEK2, PLEKHG3, PLEKHH1, PLEKHS1, PLPP4, PLS1, PLXNA1, PMAIP1, POGLUT1, POLD4, POSTN, POU2AF1, POU2F2, POU2F3, POU6F2, PPIL6, PPL, PPP1R36, PPP1R3E, PPP2R2C, PPP4R4, PRC1, PRDM15, PRKAR2B, PRKCB, PRKDC, PRLR, PROM1, PROS1, PRR15, PRRG4, PRRX1, PRSS23, PRUNE2, PSAT1, PSCA, PSENEN, PSPH, PTBP2, PTGDS, PTGER4, PTGFRN, PTGS2, PTK6, PTK7, PTPN14, PTPN6, PTPRCAP, PTPRF, PTPRZ1, PUS7, PVR, PXDN, PXK, PYCR1, PZP, QDPR, RAB11FIP1, RAB17, RAB30, RAB37, RAB38, RACGAP1, RAD51AP1, RAD51C, RAD54B, RAI14, RALGPS2, RAN, RAPGEFL1, RASGRP2, RASGRP3, RASSF4, RBBP8, RBM20, RCN1, RCN2, RCSD1, RFC3, RFC4, RFX5, RGS13, RGS22, RHBDL3, RHCG, RHEX, RHOBTB3, RHOH, RIBC2, RIF1, RIIAD1, RIPK4, RNASE2, RNASE4, RNF148, RNF183, RNF43, ROBO1, ROPN1L, RRAD, RRM2, RSAD2, RSPH1, RSPH4A, RSPH9, RTKN, RTN4RL1, RUBCNL, S100A14, S100A2, S100A8, S100A9, S100P, S1PR5, SAC3D1, SACK1B, SACK1H, SCAI, SCAND3, SCARA5, SCD, SCD5, SCEL, SCGB1A1, SCGB2A1, SCGB3A1, SCML2, SCN4A, SCNN1A, SCNN1G, SCUBE2, SDC1, SDC2, SDR9C7, SEC61A2, SELENBP1, SELENOP, SEMA6D, SEPTIN6, SERPINB1, SERPINB13, SERPINB2, SERPINB3, SERPINB4, SERPINB5, SERPINB6, SERPINB7, SERPINE1, SFN, SH2D3C, SH3BGRL2, SHC3, SHISA3, SHISAL2A, SHROOM2, SHTN1, SIM2, SIT1, SIX1, SLC16A5, SLC16A7, SLC22A16, SLC22A4, SLC26A4, SLC27A2, SLC27A6, SLC28A3, SLC2A10, SLC34A2, SLC39A14, SLC44A4, SLC6A14, SLC6A6, SLCO5A1, SLPI, SMAGP, SMC1A, SMC2, SMC4, SNAI2, SNTN, SNX10, SOCS1, SORBS2, SOX4, SOX6, SOX9, SP140, SPA17, SPAG1, SPAG6, SPARC, SPATA17, SPATA18, SPATA6, SPEF1, SPIDR, SPINK5, SPMIP6, SPMIP7, SPP1, SPR, SPRR1A, SPRR1B, SPRR3, SRD5A2, SSTR5, SSX2IP, ST6GALNAC1, ST6GALNAC2, STAP1, STAP2, STAR, STAT1, STATH, STC2, STEAP3, STEAP4, STK33, STMN1, STOML3, SULF1, SUZ12, SYBU, SYNE1, SYNPO2, SYTL2, SYTL4, TACC2, TACSTD2, TCEA3, TCERG1L, TCIM, TCL1A, TCN1, TEKT1, TEKT2, TEKT3, TEX101, TEX19, TF, TFAP2A, TFAP2C, TFF1, TFF3, TFRC, THBS2, TIGAR, TIMD4, TIMP4, TIPIN, TJP3, TLR10, TLR3, TM7SF3, TMC1, TMC5, TMEFF2, TMEM125, TMEM132A, TMEM156, TMEM178B, TMEM190, TMEM231, TMEM237, TMEM45B, TMEM54, TMEM71, TMEM97, TMPO, TMPRSS11A, TMPRSS11D, TMPRSS4, TMTC3, TNFAIP2, TNFAIP3, TNFAIP6, TNFRSF10B, TNFRSF13B, TNFSF11, TNFSF15, TNFSF4, TNNT1, TOP2A, TOX, TOX2, TP63, TPD52L1, TPPP, TPPP3, TPX2, TRAK1, TREM2, TRIM7, TRPA1, TSKU, TSNAXIP1, TSPAN1, TSPAN33, TSPAN8, TSPEAR, TTC12, TTC21A, TTC22, TTC29, TTC9, TTK, TUBA4B, TUBB2A, TUBB2B, TUBB3, TUBB4B, TUFT1, TUSC3, TWSG1, TYMP, TYMS, U2SURP, UBE2QL1, UBXN10, UCP2, ULBP2, UPK1B, USP18, USP44, VASH2, VCAM1, VCAN, VEGFA, VILL, VRK2, VSIG2, VSNL1, VTCN1, VWA5A, WASF3, WDFY4, WDR38, WDR72, WFDC2, WFDC5, WNT4, WNT5A, XAF1, XG, YBX2, YES1, ZBBX, ZBTB7C, ZC2HC1C, ZC3H12D, ZC3HAV1L, ZG16B, ZIC2, ZMYND10, ZMYND12, ZNF112, ZNF185, ZNF488, ZNF503, ZNF556, ZNF618, ZNF683, ZNF697, ZNF750, ZNF804A, ZNF860, ZNRF3, ZP4, ZPBP2, ZWILCH, ZWINT

Column: jcav12p0874s2.xlsx-Table_S3-Host_genes
Caption: Supplementary table S1-S6  Click here for additional data file
Genes (6): DNMT1, DNMT3A, DNMT3B, EZH2, PRC1, SUZ12

Column: jcav12p0874s2.xlsx-Table_S6-Target_Gene
Caption: Supplementary table S1-S6  Click here for additional data file
Genes (128): ASCL2, AURKA, AXL, BCL2, BIRC5, BRCA1, BRIP1, BUB1, CALD1, CALN1, CAMSAP2, CAV1, CCNA2, CCNB1, CCND1, CCND2, CCNE2, CCT6A, CD274, CDCP1, CDK1, CDK4, CDKN1A, CEP135, CEP55, CLEC7A, COL12A1, COL1A1, COL5A1, CSE1L, CTPS1, CXCL10, DCPH1, E2F3, E2F5, EFNB1, EIF2AK2, EMP2, ENAH, EPHB2, ETV7, EZH2, F2RL2, FGD6, FGFR3, FMNL2, FOSL2, FOXM1, FSCN1, FUT1, FZD6, FZD7, GATA6, GMNN, GPC1, HAUS6, HMGA2, HOXA10, HOXA9, HOXB13, HOXC8, HSPA4L, IFI44L, IGF2BP3, IGSF6, INTS13, INTS7, ITGAV, KCTD1, KIAA1549L, KIF18B, KIF2C, KIT, KNTC1, KREMEN1, KRT5, LGR4, LMNB2, MDK, NAV2, NEMP1, NRXN1, OLR1, ORC6, PAICS, PCLAF, PLEKHG3, PLXNA1, POU2F3, PRRG4, PTGS2, PYCR1, QDPR, RAN, RAPGEFL1, RASSF4, RFX5, RIF1, RRM2, SACK1B, SACK1H, SCD, SCD5, SDC1, SHROOM2, SLC39A14, SMC1A, SOX4, STAT1, SYNPO2, TFRC, THBS2, TLR3, TMEM178B, TMEM237, TNFAIP2, TNFSF15, TSKU, TWSG1, TYMS, ULBP2, VEGFA, WNT4, YES1, ZNF503, ZNF556, ZNRF3, ZWINT
